Gene lists read by software from the paper's tables and supplementary files (Rummagene). Names were converted to human gene symbols, whatever the organism studied; row order is not kept.

Genes (1360): TK1, LYRM1, NEMP2, KDM2B, ELOA, RSU1, SDHB, MRPL47, CCDC92, NONO, PRDX6, TBCB, CREBL2, STIP1, KAT5, FHL3, SNAPC3, CCDC28A, WDR1, ADPGK, NBN, IFNGR2, PTP4A2, UBE2L3, TP63, RNLS, PSMD9, EIF5B, PNISR, ZNF516, PVR, NUP107, IL10RB, UTP4, WASHC4, MBTPS1, TAP2, AUP1, MIOS, LARP6, CAT, MTHFD2, SYPL1, UMPS, SIRT6, SLC7A1, OXTR, JAGN1, COG5, SPNS1, MCCC1, SLC1A5, JPT1, GALNT2, FAM114A2, POLR3D, BRAF, THSD4, ERLIN1, PTPN9, PPP1R18, OPA1, ATG9A, MAP3K13, TNFRSF12A, MSH2, RRM1, MYO1B, SPCS3, RAB29, CEBPZ, CPSF4, SIPA1L3, NCOA4, TALDO1, RTL8A, OXR1, FEZ2, GTF2F1, FMR1, BIK, FLOT2, ADAM10, PTPN4, TMEM170A, EXT2, TRIM37, DNAJB11, USP45, PGS1, STARD7, RACGAP1, KRT81, TFCP2, RANBP9, OGFOD2, ANXA11, WDR43, SLC9D1, GPBP1, AVL9, METTL13, LIPG, AIFM2, GRHL2, MAML2, ADGRG6, PAXIP1, FANCD2, TPM3, DIAPH3, HLTF, ARL6IP5, NOMO1, CALB1, PLEKHA2, DDX1, KCMF1, TRAK1, TUSC2, SLC35E1, STX16, EIF4A3, G3BP2, MPHOSPH9, VKORC1, MRGBP, TBC1D15, QKI, UPF3B, FBXL5, ASAH1, PTGES3, MAGI3, DDX41, MAPRE1, LDLRAD3, MRPL57, BIRC2, RHOA, PPM1F, FOCAD, CCNJ, LDLR, SLC35F5, CDC23, POLA2, GDA, RCAN1, TPD52L2, TMEM39A, MCM6, CDH2, ZNF776, NFE2L1, NOP2, SLC35B3, PSME3, ZNF436, P3H4, CASK, DAPP1, SAR1A, LIMA1, GRTP1, COG1, RNF11, ATG5, FBXL3, TRAPPC11, SEC23IP, IMPA1, NDUFB5, TMEM79, ARHGAP12, IL32, CLPTM1, ARHGAP11A, ACTL6A, FN3KRP, USP1, SMC3, XPOT, MSH6, TEX2, RUFY3, MPDU1, CPNE8, ZNF260, TRIM35, MTPAP, ATL2, MRPL44, ZNF770, PNKD, TMTC1, TSLIG2, TRAF7, EIF3B, ESRRA, SGCE, PDCD6, OMA1, PCTP, CCNDBP1, SLC35H1, CCDC24, ZNF627, VTA1, ZDHHC9, SMC4, CHTOP, NR3C1, TBCEL, OXSM, SLC39A11, DNAJC15, CDS2, ORC5, DLAT, DSTN, CST3, ZNHIT1, TMEM9, APPL2, TTC4, NAE1, CDIP1, PPT1, ITPA, ZDHHC24, MPC2, TUBD1, PAWR, IGSF3, CAV2, DHX40, PPTC7, NDUFS1, LIMK1, FGD6, UBR2, TMBIM6, NUF2, KIAA0319L, ANXA4, TMEM135, MAP3K20, VPS4B, EGLN2, HMG20A, RALB, CDC42EP3, IMMT, TNPO2, CSNK1G1, CKAP2, PLXNB2, HIRIP3, TXN, NCS1, DUSP7, SMYD5, TMEM141, MAPKAPK5, VEGFA, MIEF1, CMAS, SMARCD2, ZNF227, COPS7B, CXXC1, GOLGA7, PEX11A, MCM3AP, SPHK1, SLC25A17, ZNF511, RAD21, DCK, SLC39A6, COA4, RPS6KA3, USP8, CAMK2G, LANCL1, DNM2, PPFIBP1, HIPK3, SCARB2, MARCHF9, ITSN1, GJB5, TOP2A, RPL28, TSG101, ABHD5, MGLL, FBXO45, GTF3A, TNKS2, CRYZ, ZNF165, TRIM65, RAF1, CDK4, ITGA3, ZDHHC16, BMP2, ANKRD46, ZNF446, ANXA7, SELENOW, PRKD2, RIOK3, THAP1, CES2, CENPI, P4HB, SLF1, TSPYL1, UBTD2, GNG12, NBR1, SMAP1, YWHAZ, LARP7, FBXO46, CHFR, WASHC5, TAF5L, CTSB, COQ9, CDK9, SPINDOC, SNRNP27, MZT1, KDELR2, BAP1, MYL6, SNX12, GPX4, ZDHHC4, COP1, SERTAD2, RFFL, CDKN1A, NECTIN1, DDB1, C8orf76, PRKACA, ZWILCH, TXN2, NSDHL, USP36, RNF8, ATR, ATP6V0E1, LIMS1, OPHN1, UCHL5, STAM2, SLC35F2, FAM120A, LIPA, RBM34, MESD, IFT57, PCYT2, JMJD4, CNTROB, EHD2, C11orf24, FKBP15, MORC4, DHX30, TRIM47, TSLIG3A, NAPA, DAP3, SLC35C1, SUCLA2, IGFBP7, TSC22D3, PYCR3, BMAL2, ST3GAL2, PHKA1, VRK3, OXSR1, ETHE1, ARL8B, YWHAQ, PROSER2, CHPF, DDX21, TRMT1L, IRF3, COG8, UBXN1, KRR1, BTN2A1, CLIC4, GFOD2, ZC3H15, CAPN7, SS18, CEP57, SFSWAP, FSAF1, BAG6, MMUT, DYNC1LI1, HCCS, NAB2, DONSON, SLC35A5, ZNF266, LRIG2, ATP2A2, SLC39A8, ATP6V1C1, CSNK2A1, LAP3, CUL1, SERTAD4, RGL2, CHST12, ZNF211, IGF2BP1, LRCH3, SNX19, OSTF1, MFSD1, RAD50, TMEM14B, UBE2N, PPP1R11, RNF38, CIRSR, EXOSC5, MLF2, SPG11, PLP2, PJA1, GPS1, TTLL4, TNPO1, INPPL1, CFAP418, TPD52L1, FNDC3A, SLC25A46, GNPTAB, UBE2J1, FAM8A1, RNF149, CSNK1A1, SUCLG1, HS2ST1, NGRN, FBLN1, ARAP3, USP13, ALG3, STX12, ITGAV, SIK2, CSDE1, ZNF623, RCL1, CERS5, ABCF1, GLA, PYCR2, ATP7A, ANGPT1, ARL4C, DCTN1, PPID, DYM, PARP1, ANKRD27, MCM5, TM7SF3, FHIP1B, RHOC, ABLIM3, HSPA5, LRRC47, RAB11A, GRN, MMP11, KDSR, GNA13, VEZF1, DENND6A, GTF3C2, RETSAT, B3GNT5, PPP1CA, NR1D2, FAM184A, DDOST, SLC25A12, NUP37, GFPT1, PSMA7, ZNF549, MRPL49, VPS8, QTRT1, CEP43, SDCBP, MYH11, SFXN1, USP14, TMEM248, FAM131A, IP6K2, PLIN3, COPA, DDX47, PRC1, LMAN2, CETN2, SEC63, PPP1R21, ALCAM, GGCX, UBXN4, RAB12, RPS6KC1, WDR82, RPS19BP1, PSMC5, FBXO7, OSBPL8, TEX10, LYN, SPRED1, AIG1, POLR1F, STARD4, CYREN, MORF4L2, B3GNT2, PUS1, HMGA2, MCM3, MEX3C, SENP6, URB2, MTREX, CAPNS1, FBXW5, THUMPD3, RRS1, PITPNB, ZNF689, SLCO3A1, VASP, RHNO1, SIRAL1, ATP5F1E, EMB, ETS2, CCDC34, GALK2, SEH1L, ATP11C, QTRT2, MAP4K4, DDHD2, RALGPS2, SGSM3, YEATS2, CHST15, WDR75, NDRG3, KLHL9, NSUN2, PSMD12, KIF15, RTCB, MRPS12, TK2, ADD1, UXS1, ZCCHC9, C5orf15, FAM43A, GPN2, USP33, TOR1A, GJB3, RNF114, TTC27, SPATS2, R3HDM1, KIF16B, NADSYN1, PTK2, SPTY2D1, OBI1, EMC3, RNMT, CTR9, MCMBP, EIF1, TSN, CEP41, SLCO2A1, SUCO, CENPN, FAM135A, WDR48, ALAD, SCARB1, EML2, DENR, TMEM131L, AARS1, CD151, COL4A5, ABR, LMAN1, SLC35A2, GPATCH3, DNAJA3, GNL3, SLC1A3, ZNF354A, PSMD10, AK2, MRPL28, MAN1A1, YES1, ILRUN, PTPRF, SEC13, UBE2Q2, NKAPD1, TMEM138, GEN1, TMX3, YIPF3, MINPP1, TCF12, KTI12, SERINC3, VPS33B, RND3, MAP3K3, SMIM7, PLPPR2, FAF2, FAM20B, SF3A2, DCTD, ENOSF1, DDX54, LRRC40, TMPO, SPTBN2, FBXO3, SHLD1, SYAP1, VCL, RCC2, TANGO6, SPICE1, AGPS, RHOT1, SF3B6, ELF1, THSD1, SKA1, ELP3, IREB2, IPO9, VMA21, NUDT3, HUS1, ABHD13, RPN1, NCOA3, FTSJ3, DCLRE1B, GATAD2A, PCID2, ABCB10, CCNB2, MYO1E, CFL1, PPP1R15B, YIPF4, USP54, MPHOSPH6, TMEM192, TRIM27, GRB7, GJB2, RAD1, PLPP2, DCAF12, SNRNP40, STRBP, RNASEH2C, LSM14A, RWDD2B, IL27RA, SPOP, NPEPL1, KLHL26, LAMC2, EEFSEC, UNC119, SAP130, HERC3, EIF3A, RBPJ, PTPN1, SLC61A1, CHST14, PTCD3, PRR14L, RNPEPL1, USP5, PCIF1, TGOLN2, PPP2CA, PSMD14, GFM2, SLC25A24, REXO4, RNGTT, C1orf35, DPY19L4, IMPA2, LPIN1, ADSS2, DUT, NEK4, MSN, GUSB, CHMP2B, CYB561A3, METTL5, WDR13, NDUFA9, ECPAS, PLXNA1, PPIC, AGO3, BRPF3, PRELID3B, SIL1, WDR54, DIAPH1, CHID1, PRDX1, COQ8B, DCBLD1, NCAPD3, MATCAP2, DUSP10, FAAP24, COPB1, VEGFC, TOB2, INTS9, SNX3, LAMTOR1, RBM12B, MTFR1, RNF139, MALSU1, AGFG1, MAP3K7, CAND1, TRAPPC1, FBXO38, APEH, NFYC, XRCC5, ZNF23, ERLEC1, CXorf38, CFAP263, DPH2, PRKD3, DIABLO, RAB8A, RBIS, SNRNP200, EFTUD2, TDRKH, ERMAP, BSDC1, CTSA, PES1, DCTN2, RPLP2, SLC25A13, FAM50A, ATP13A2, ENDOD1, TTF1, DECR1, UBE2T, EPB41, SLC35G1, CANX, RAB35, PRKAB2, KIDINS220, CCNI, STAG1, MAGT1, BRCA1, FBXO28, TOP1, NCOR1, MTOR, ANAPC7, DDX5, GIT2, AP1S1, LIG3, SF3A3, LASP1, NAA15, TFB2M, NIPAL4, IWS1, PFN2, SLC25A37, PRKAR1A, XRN1, CAPG, CHTF8, SPAG9, INTS4, VIRMA, TMEM39B, BICD2, UFSP2, FAM117B, VAV2, TMEM64, GRK3, PAK1, SDHAF2, TBC1D22A, MRPS35, ELP2, PPIP5K1, MTMR2, CNN3, SMC2, UBE2D1, CCNG1, MCM4, ITPR3, AP4M1, ILKAP, RALBP1, ABCB8, TUBGCP2, HNRNPA0, PPM1M, F11R, FBXW2, RPUSD1, PTPN12, BCKDK, HASPIN, EMP2, PSPC1, FAM220A, UBQLN2, RAP1A, TMTC4, EPN2, CS, MLH1, GM2A, GAPDH, MFAP1, ADD3, SCO1, NADK2, BAG2, PSMB3, TTL, CHMP2A, BLZF1, IPO8, ALDH3A2, SYMPK, LRP12, TSR2, MPZL2, MBTPS2, PSMA4, SMAD5, MAP3K10, KIF18B, TMEM126A, SUFU, MOB2, RMDN3, PIK3R3, FASTKD2, ANXA1, EIF2S3, NUP50, TOP2B, MARCHF8, TRUB2, BSG, CWF19L2, COL4A6, RPRD2, OPN3, RBM19, GPAA1, FAS, MOB1B, GPATCH4, HPSE, NUP54, MPHOSPH8, AHI1, ZKSCAN2, GNPAT, ATF5, CSNK2A2, PCSK6, TIGD2, GPR176, RYK, PDLIM5, TM9SF3, NIPAL2, NCOA7, MTAP, IARS2, AUNIP, GPR108, ENO1, TRIM29, HMGN4, RSL24D1, PSMD5, DGCR2, LBR, HPS5, ATIC, EIF6, LRRC8D, NPTN, PPP4R3B, PIP4K2B, C21orf91, CDC50A, HACL1, PDCL, CCDC28B, TBC1D13, PBX3, TMEM263, NIFK, IDH3B, PUS7, TTC7A, SETDB2, MIER3, BABAM2, COX6B1, TGFA, NHSL3, STN1, CDK1, PARPBP, SRP68, ELOVL5, DCAF6, MET, TMEM11, SNX1, CNPY3, MIMS1, PIAS1, GDAP2, TNPO3, BTG3, XIAP, SLC35A3, CBLL1, RHOU, CFAP97, PCNA, SNRPB, PRR11, HSP90B1, STX8, NAP1L1, TBC1D8B, IL20RB, ITGB5, SUMF2, AASDHPPT, ADIPOR1, LAS1L, SOAT1, MPLKIP, PUM2, ATP5F1A, PKN2, ARPC5, RPTOR, POT1, CD46, PIGT, SLC25A36, SETD7, EFCAB14, TMEM14C, CAPZA1, COPZ1, KMT2E, PLS3, TMED5, SNX17, CMBL, POP4, STAG2, RANGAP1, SNRNP48, GPKOW, SMAP2, SRI, PPP4R1, SECISBP2, TMEM65, ARID4B, STIM1, TPI1, HTATSF1, TXNDC12, TATDN2, PPDPF, RPS3, GLCCI1, CACNG4, ARL13B, CFAP20, PRKAG2, CTC1, UQCRC2, ABRACL, RPL22, PAFAH1B1, MRPL19, TGFBR2, FIS1, USP7, ARPC5L, ZER1, ATP6V1B2, KRT15, CLIP1, ZBTB21, BTN3A1, TYW2, FAM169A, DSN1, LRRFIP1, RPL38, NOP56, CCNY, TMF1, ANKRD17, ESYT2, PREPL, LAMTOR3, TARS1, TCHP, HAPSTR1, APP, MBOAT2, CD276, RAB11FIP2, PON2, SULF2, MED25, PHF6, SLC26A6, COPS5, SCP2, REXO2, NFKB1, TRABD, ARMC8, OSBPL10, KIFAP3, ADAR, ACTR3, CHAF1A, ZBTB2, RRP12, CRK, STK24, CASP4, GALE, TAX1BP3, FUCA1, RLIM, RNF103, VEZT, CYP51A1, TMCO1, GJB4, PRMT6, COPB2, GNPDA1, STX17, IPO7, DNAJC1, ZNF740, SCAMP3, AATF, WLS, NDRG1, ZBED4, TTK, B4GALT2, PHF20, OCEL1, SLC27A4, DBNDD2, TMEM51, RHOBTB1, MOB3A, ESCO2, SNRPD3, LPIN2, ZNF304, KPNA1, EXOSC2, MAZ, POMGNT1, WDR55, TFDP2, KLHL42, ANKRD10, CUL3, IL1B, INPP5B, SNX18, SBDS, RELCH, BAD, MAD2L2, MMGT1, CSE1L, NELFB, GSTO1, UBL3, SFT2D3, SUPT5H, SNRPD2, TSTD2, HSD11B1L, ZNF638, SLC39A4, CASP2, ERCC8, HBP1, MMAB, S100A11, LIN7C, TPRG1L, PSMG2, ACTB, INAVA, LTAP1, SEC62, SETD6, ZBTB40, MTSS1, CHUK, SLC16A3, ASPH, FOXM1, SCYL2, SRRD, GNS, B4GALT1, TBL2, PPIP5K2, TMEM33, AP2A1, MTHFS, RARS1, APPL1, PARP8, PSMB7, PGRMC1, KLHL2, NFYB, ERGIC3, ANTXR1, NDUFA12, LRRFIP2, CAMSAP1, FEM1B, WDR91, LEMD2, KIF23, FAM53C, NIPAL3, MKNK2, PNPLA8, RBBP8, CDK5, TAOK3, AURKA, EIF4G2, RRM2, MPI, ARPC1A, FEN1, FUBP1, NEU1, BORCS6, HDAC1, STK10, IPO13, HACD2, PCYOX1, UBE2A, CASP9, MMADHC, MDH2, UBE2D2, ASL, DYNC1LI2, STX3, BET1L, RMND5B, PELI1, CHD1, ARCN1, SELENON, ZNF639, GNAI3, PCLAF, SPIN1, ATG4B, RHPN2, SERPINB8, CRIM1, CPD, NFS1, STX6, ZZZ3, TOR3A, NSF, SYNGR2, AIP, COG2, ERN1, SMURF2, ANLN, MED21, HDAC5, PSMD3, CORO2A, FBF1, SMARCAD1, CCDC167, ILK, RMDN1, PPIE, TBC1D25, LRPPRC, ARFGAP3, PIGN, GALNT3, CHMP5, SMARCC2, PI4KA, KANSL2, BCL2L1, SHPRH, GALNT7, TBK1, NDUFB8, NKIRAS2, TPM1, TRIP4, PROCR, SKIC3, DDX3X, RFWD3, CFAP298, GPR180, STAT3, CDK5RAP1, PCCA, DIDO1, TMED9, NAA20, PHF2, PTPRA, SSBP1, CLASP1, CDC40, NUCKS1, SNPH, DHX16, NAA50, MCM9, GPR158, TANC1, OPA3, SNUPN, LPCAT1, PDE6D, AAGAB, ZMYM2, TNFAIP1, FBXW11, NDFIP1, NIBAN1, PREB, ECHS1, NOP58, PRUNE1, AIMP2, PHAX, OTUD6B, NENF, TMEM9B, KCTD3, ARHGEF18, PCGF5, RAB5A, SLC35B2, TM4SF1, SLC35B4, CYP2R1, POLR2C, YWHAH, SP110, IMMP2L, UTP11
Column: 41598_2017_19010_MOESM7_ESM.xlsx-Coding-Unnamed_4
Caption: for both p-values and q-values into protein coding genes (PCG) (Supplementary Tables 4A and **4B**)  Supplementary table 4B

Genes (31): MAGEB18, LILRB4, UGT3A2, SAGE1, BEX1, PDK4, GABRE, KRT33B, GBP7, MAGEB2, CLSTN2, GPR141, LMO1, FOXL2NB, FCN3, ADAM33, ADORA1, MTMR8, OR52E2, CPXCR1, MAGEB6, GABRG3, HNMT, GABRQ, TMSB15A, CYTL1, RGS7, SSX1, ARSL, CNTN3, ZMAT1
Column: 41598_2017_19010_MOESM7_ESM.xlsx-Coding-ZsG_vs_LN1; 41598_2017_19010_MOESM5_ESM.xlsx-q-values-ZsG_x_LN1
Caption: for both p-values and q-values into protein coding genes (PCG) (Supplementary Tables 4A and **4B**)  Supplementary table 4B

Genes (12): ZNF878, WFDC12, MSMB, MYL7, SULT1B1, KCNJ16, SPRR2G, CST4, KLK12, SULT1E1, SPRR1A, CXCR2
Column: 41598_2017_19010_MOESM7_ESM.xlsx-Coding-Unnamed_8
Caption: for both p-values and q-values into protein coding genes (PCG) (Supplementary Tables 4A and **4B**)  Supplementary table 4B

Genes (1305): JPT1, RUNX3, OPN3, MRTFB, QTRT2, PSMB8, REX1BD, BIN3, RBM4, KLHL22, CKAP5, CFAP20DC, RANBP10, UBE3C, CHMP5, OAZ1, BAHCC1, DNAJC11, PGD, NCAPH, DDRGK1, NDUFS1, FBXO30, NOL12, YIPF3, SAAL1, ME1, XRCC6, STMN1, ZC3H18, GSDME, CYFIP1, MAPKAP1, CCDC12, DDOST, TMEM38B, SMIM29, REXO2, IP6K2, APH1A, ZNF202, PRXL2B, CELSR1, PRDX1, TXLNA, RASA1, TUBG1, KLHL20, ARNT, TUBGCP6, E4F1, NAA25, DNM1L, RAB14, SLF1, SLTM, RNF25, BMAL1, EPB41L2, WDR48, SPCS3, PATJ, EIF1, RASEF, HINT3, DHCR24, DNTTIP2, CAPZA1, MUS81, PDCD10, CHST15, CTDSP2, JAG1, ELOVL1, NUDCD3, NHLRC2, GTF2H1, TACC2, RANBP9, MLX, POLR2A, DGKQ, MTBP, PHF14, PTPN1, ADCK5, KIF13A, B3GNT3, ZGPAT, TTF2, UMPS, PRKCZ, CARMIL1, RAB10, SGSM3, FOSL2, ZBTB40, WDR82, DDX47, ARIH2, MIMS2, SNRPC, CARS2, MFN1, HNRNPLL, SNX11, TJAP1, SCYL1, SP1, CHST3, EDC3, VPS4A, ZCCHC2, DNM2, TUT4, VPS8, PYGB, VPS72, C9orf78, SIK3, DHX30, AURKAIP1, TMEM41A, TMEM258, POLR3K, POLE3, TBC1D8, TMEM94, AP2B1, DNAJC30, MCU, DTNBP1, XPR1, SOCS6, ESYT2, XPNPEP3, LRRK1, USP3, KICS2, CHCHD5, MLLT10, ZHX3, PCSK7, PTGR1, SIRT1, CEBPZ, DENND11, TARS3, TNPO1, CSTB, SH3GLB1, CTNNBL1, TARDBP, PHAF1, MST1R, DYNC1LI1, CLOCK, HEATR3, TIMCC, UBAP1, CRIM1, HSDL2, RRAGA, FITM2, CCT5, LRRC41, DPH2, KLHDC4, EHBP1, VPS4B, PIP5K1A, LARS2, PEX19, HEATR5B, CES2, DPYD, DRG1, FBXW4, PRDX5, UBE2T, HDAC7, TMEM185B, SET, EXOC8, SEC24D, GLYR1, ACTR1A, PIP5K1C, SRSF4, UBE3B, SERF2, FXR2, PLEKHM2, KDM4C, UBE2R2, TADA2A, NADSYN1, PEX3, TYW5, PSMA1, EIF2A, MANBAL, KDSR, NUSAP1, C6orf62, BRD2, MLYCD, PRDM4, BAP1, CSTF1, ZFAND2B, STX16, GAS6, SSNA1, HIBADH, IMMT, MRPL51, ACO2, MRPS12, WDR75, NUP54, PON2, GNAI3, KLC2, AP4M1, DDA1, PPIL2, RAB11FIP3, ICE2, FOCAD, GAPVD1, MYO1B, ADGRF4, FAM91A1, CEP290, RNF26, METTL13, CPNE3, TM9SF2, SIRT7, CHTF8, MRPL27, CSNK2B, PPP6C, RPIA, DIDO1, ETFA, SH3PXD2A, MTA2, MADD, ROBO1, NOP53, MSL2, SURF1, ARF5, GOLGA7, OGFR, CTSZ, PPP2R2A, LRRC8A, STAU1, WDR59, DNAJC19, RFT1, CEP57, KANSL1, WDR33, AAMP, SLC1A4, CPAP, ITGA5, SMYD5, FOXJ3, COX14, SLC38A10, BCCIP, SF3B6, ADAM15, OXSR1, TMEM54, BPTF, SMNDC1, PPP1R35, GPRIN1, ATP2C1, B4GALT6, HP1BP3, EI24, BCAS4, SLC45A3, LARP4B, EIF3I, SUFU, ZNF148, SND1, SAFB, YME1L1, IDH3G, ORAI1, POC5, SSR2, UBOX5, COQ7, INTS8, DDX23, IL17RC, UQCRFS1, SPDL1, BRAT1, GNG12, DESI2, ABHD3, CSNK2A1, MEAK7, CACUL1, POLR1F, KIF2A, ATP6V1F, SNX14, ETHE1, MOV10, USF1, LSG1, CLK3, MXD1, MYO18A, CSNK2A2, TMA16, ABCC10, RHEBL1, PPIB, SUGP1, KCNK1, PPP4R1, COPS5, ERI1, PSMC5, CDK14, SLC4A2, GPBP1L1, NARF, SPCS1, NSRP1, ZNF451, VTA1, NAA20, STK25, GPAM, ZSCAN21, NIPAL3, TMEM184A, METTL5, GTPBP1, UCHL5, AMZ2, C1orf116, RHNO1, M6PR, NUDT1, TMEM43, RPS11, DOCK7, PHKB, TSNAX, ZDHHC16, MAP4K3, DNAJC10, SEH1L, PRKACA, SEC22A, CCDC47, NXN, ALCAM, FBXL5, MYEOV, UTP25, ERI2, MED20, GET4, NELFB, CDV3, PLAA, GANC, HIRIP3, RBMS1, DENND4B, ABCB6, RTCA, LGR4, RCE1, STARD3, TLK2, PPP6R2, NISCH, LSS, MAPKBP1, DUSP7, FAHD1, MRPL9, FHL3, PTBP3, TCTN3, MCPH1, NEK2, NCK2, UBE2D3, NAV2, ZSWIM1, SEC61A1, ADO, SS18L1, ARHGEF19, LDAH, PUS7, SLC31A1, FBXW7, DTX3L, XRN1, TAB1, SLC39A13, CPS1, KIF15, CYB561A3, SHARPIN, KLHL36, ANKS1A, TTC4, COPS7B, UBFD1, GPR137, UBR1, SFSWAP, TSR3, WRN, PLEKHF2, BAD, HDLBP, TSHZ1, UBIAD1, CNPPD1, SPAG5, PURA, CAMK2N1, CHCHD1, HELZ, GTF2F1, RAB1B, SPRYD4, HACD2, DCPH1, NAA60, TOM1L1, PTPN18, TRAPPC8, NCOA4, AZI2, DIPK2A, SP110, DOLPP1, STX6, DPF2, PARD3, TMEM62, PHF1, GLS, ZNF251, CD276, PKP4, SMARCE1, PCNP, NHERF2, AMPD2, EHMT1, RBM18, GSPT1, SLC66A1, MCRIP1, SETDB1, SNX9, VWA1, ATAD1, NSMAF, APOO, SNAPC4, PFN2, NDUFA3, TMUB1, MYDGF, THAP1, MTMR10, TMEM51, NR3C1, INO80E, EMC4, TJP2, GMPPB, TP53RK, GPAA1, SNAP47, TCEA2, CHPF, PPIC, PRPSAP1, FBXL18, SLC12A9, TSSC4, TMED1, TMEM126A, PATZ1, RNF166, SMIM13, ODR4, FIG4, PCBD1, PRPF38B, C3orf38, DGAT1, PRRC1, TBC1D10A, THYN1, SAP30BP, PCDHGC3, SH3BP1, DEF8, SLC67A2, HBS1L, ROMO1, NCOR1, LENG8, C11orf58, RNF141, TULP3, MTAP, TMEM147, CEP120, RIMOC1, HDHD2, ANAPC2, NIPA2, TMOD3, SEC24C, MTFP1, CNOT2, ZDHHC21, MBD1, EIF4ENIF1, SART1, RALA, C1orf159, OXR1, ZNF664, ADAT1, PROSER1, BAG3, TSPAN3, C1orf174, ALG8, NQO1, TMEM87A, COG2, ZNF473, AAR2, CSTPP1, MICALL2, NABP2, TBCC, PSKH1, MED19, TSLIG3B, MRPS16, UBTD1, OGG1, ENDOD1, CDIPT, E2F4, THOC1, GTF3C5, ENOPH1, PSMB7, NRDC, SLC16A1, ADIPOR2, PSMF1, THUMPD3, CARHSP1, EXOC2, PPAT, VPS33A, MAP2K4, MORC4, TAOK3, LTV1, HDAC4, SNN, DDX21, SRSF11, PRDX4, CSNK1D, SLC35F2, TMEM11, ARF1, TFIP11, ATMIN, BRK1, MYH10, TAP2, EIF4EBP2, ORC3, ANXA5, BOD1L1, CPNE8, EEA1, CIAO2A, SNRNP40, BLCAP, ZBED4, CRTC2, DDX46, ACADM, STUB1, GIT1, EFTUD2, KDM5B, DVL3, RPL28, USP39, PARN, ARAP2, SUDS3, SLC41A1, DAZAP2, ZDHHC8, ADI1, ARMC1, STK24, PRRC2B, AP3M2, FBXW2, PAQR4, CEP43, SUPV3L1, NUDT16L1, DMTF1, STAT3, MKRN1, NFE2L2, NDOR1, SRPK1, SCAND1, TARBP2, PANK2, EIF4E2, LRP6, PDE4D, ZNHIT1, JOSD1, ZNF24, CARD19, PIGG, BAZ2A, ATG101, TMEM126B, HK2, CTDSPL2, CNDP2, MUTYH, ASB1, VAPA, PHF2, RER1, PSMG1, NFX1, MEN1, MICU1, CERS2, AIFM1, PRMT6, POLD2, COMMD5, DDB1, TMEM175, CDC42EP4, TTLL4, RPUSD2, EIF3M, PAK1, NXT1, GMEB1, TBC1D4, MRPS35, HNRNPR, RASSF1, GNPAT, AHR, TMEM33, ARL8A, PHF20L1, SRP72, GTPBP8, OGDH, VKORC1L1, IWS1, SQLE, ARHGAP10, PHC2, TERF2, DCAF16, CD2BP2, INTS2, CAPZB, PTPN9, SPOP, HDGF, PIKFYVE, ATG3, MYO1E, TNFAIP1, RPAP1, COMMD9, MTMR9, TRAPPC1, SOX12, COPS2, FOXP4, INPP5B, ENSA, GGA1, SMARCA5, SNAPC5, OSTC, NEIL3, PRKD2, WDR81, TSTD2, SMU1, SUPT6H, MARVELD1, ABI1, EML3, SIK2, CCDC24, TMEM18, SLC39A1, INPP4A, HEATR6, RGMB, USP6NL, CXXC1, IKZF5, MPZL1, HDAC2, NFYA, KCTD2, CARS1, GTF2I, PLRG1, VMP1, HYOU1, BECN1, THSD1, HNRNPK, CNN2, TCERG1, ARFIP1, CSNK1G3, PRMT1, FKBP15, TAX1BP3, PPTC7, ANXA7, CUL4A, ZNF277, NECAP1, GOLGA2, NOM1, DARS2, RAB5C, DFFA, PTPA, MAF1, MAP3K20, LMBR1, BROX, JAGN1, RYBP, PHKA2, DALRD3, EXOSC10, CDC123, BCL7B, TMEM116, DDX27, AXIN1, IFI30, INTS15, GNB1L, DIABLO, RMC1, DCAF12, MED8, SUMF2, PTPN3, VPS52, ASCC1, ABL1, SLC25A32, PANK4, PPP1CB, ROCK1, TRAPPC11, ZC3H7A, RAB40C, ERCC6, DESI1, ADNP, MIB1, UBE2M, CAPN7, LDLR, ZNF639, GNA13, SLC35E1, MAP3K7, WDR45B, NAA50, PCGF5, PDCD7, NANS, RMI1, PPP2R5A, TENM2, GPATCH2, NUDC, PRELID3B, DNAAF5, FBXO38, ZC3H13, ATP6V0D1, RNF10, GOLPH3, MRPL49, PCYT1A, CLASP1, LPGAT1, IGHMBP2, NFATC2IP, RNF114, GSTO1, OSBPL11, OAS3, SLC75A1, PC, EIF3D, COX20, USP15, DCAF6, PHF5A, EPN2, AGPAT2, ADAR, ANKRD40, GNL2, HAS3, ZNF696, ZFYVE27, TM4SF1, PMVK, TRIM35, MAD2L2, RNASEH2C, AMMECR1, HEXIM1, UCK1, DARS1, ADCY3, CDH3, WDFY1, FAM204A, MRFAP1, TMTC2, XRN2, DTD1, TRPC4AP, YWHAG, SSU72, CYB561D1, ZFTRAF1, DHX16, YIPF5, IFIT1, TYW1, UBTF, PPFIA1, CTBP2, FSTL3, DNAJC13, ZNF778, CPD, NUP93, ATP6V0A1, MIMS1, PAFAH1B3, SCAMP4, PIAS2, DYNLT1, COG4, ZDHHC4, PKM, TSPO, C2CD5, RNF187, LMAN2, CDKN2C, CDK5RAP3, MTPAP, TP63, ITPR1, STAMBPL1, BRF2, GATA6, XPO7, EGFR, CDC42SE1, ARL6IP4, SPATS2L, RIN2, MTDH, SURF6, MITD1, RNF14, LRRC1, DLAT, ARAP3, SNRPA, PMM1, ADK, RAB7A, RAB12, HROB, UROD, ZBTB7A, THAP9, DERL1, SMAD2, CCT8, CCNC, ELMO2, ATG16L1, SPR, EXOC3, NOL7, PHKG2, ARL6, SAFB2, MPLKIP, PCDH1, MRPL42, NDST1, LRRC20, ANAPC5, STRADA, MOB3A, SPPL3, EMC8, TNFRSF10B, RRN3, ANXA3, LEMD2, DEK, SELENOT, MAP3K5, MFAP3L, DEDD, SUGT1, NUP37, PPP4R3B, MAP3K4, UPF2, WWC1, PMM2, CLK2, NFYC, MRFAP1L1, EIF2B1, IKZF4, ACP6, TPR, DVL1, RGS20, CDK8, ZSCAN29, GTF2A2, SSR1, CRYZ, PPIP5K2, CCNY, DAPK3, UBE2J2, TP53I3, PIK3C3, RFC1, NBL1, TMCO1, PLEKHA1, VWA8, ACVR1B, SH3BP5L, PSMD3, FUCA2, TMED2, AFDN, TMX3, SH3GLB2, CHRNB1, RPF2, EMC1, LSM1, RELCH, ZMYND11, ATG13, PIAS3, PSMB3, ZBTB39, UFM1, EXT1, SELENOH, PTMS, TSLIG3A, RIGI, RCL1, SSBP1, PJA2, RCN2, MINDY4, COX7A2, LANCL1, TXNRD2, SMUG1, EPHB4, EIF2S3, HSP90AB1, RRP8, SPRYD3, ABCB7, DNPEP, MED10, TBC1D9B, SLC35B1, TMED5, SLC2A1, YIF1A, DCTN2, CRK, BCL2L1, SRPK2, BLMH, LRRC57, OAZ2, ZNF395, TPD52, MAPKAPK5, EIF1AD, RDX, TRIM44, CTNNA1, TAF1C, EPB41L5, TTC39C, PDE6D, MMS19, AP3B1, HS1BP3, KATNB1, RXRA, PSMD7, PPIA, SERINC2, AP2M1, KBTBD6, QDPR, FBXO41, TYRO3, RPP38, ALDH16A1, PPARD, PEF1, CDK10, NDUFB11, GNB2, UBAC1, ARID3A, ZNF559, NDRG3, RALBP1, CEP76, ZNF3, RETREG2, SHFL, CSNK1E, TAP1, MRPS22, TRIP6, RAB3GAP1, KAT2A, VEGFB, OVCA2, EZH2, NUP85, PSMG2, CYP2R1, ITPRID2, CHD1L, CAMSAP1, DDX41, TRAPPC12, DDX19A, PUS7L, TMEM243, MPI, MESD, NELFE, URI1, AGPAT1, THAP7, POLR3C, PRDX3, RRP7A, PSMA7, TMEM70, HINT2, PCF11, MED29, MAPK1, ARL8B, RBM27, ZDHHC18, FPGT, CEPT1, SGF29, RABIF, SRD5A1, ATP10D, SLC30A1, PHLDB2, IRS1, NDUFA12, ANKRD52, SLC35B2, IDH3A, COLGALT1, FKBP10, LGALSL, ICMT, OSBPL2, SLAIN2, PABPC1, ANKEF1, VPS51, ELAVL1, MTMR14, SPAG1, IL11RA, WDR53, GCC1, MTERF1, PTDSS1, VDAC2, DNAJC21, ARL3, BRMS1, CD2AP, WWC3, CRTAP, VSTM2L, BOK, RCC1L, NADK, FBRS, IKBKB, ABCB8, C11orf24, NPHP4, CEP250, DIAPH1, NSD1, PRKCSH, SS18, SHC1, PIGQ, TTC7A, PNKD, NACC1, GRINA, PARP6, ZNF362, COX18, BORCS8, C6orf89, FDFT1, IDE, INTS14, GTF3C1, EEF1D, TOR1B, TPM2, MPHOSPH6, PITPNM1, DGUOK, RTCB, LRRC42, ADPRS, TMEM203, NANP, PRPF19, VPS28, ZCCHC8, TMEM167A, SNX3, CFAP251, INVS, HAGH, LCMT1, PFKL, FLII, ERLIN1, NRF1, WBP11, WIPI2, HEBP1, PFKFB2, IARS2, CUL9, SMARCAD1, PHACTR4, ERI3, SSX2IP, BAZ1B, SBF1, SLC52A2, MID2, APPL1, RNF121, PMPCB, CASP3, SMIM12, ALG5, SUPT20H, ILKAP, UBE2O, GPN1, TNFRSF6B, WDR26, MRPL1, EIF2B4, PAQR3, MTCH1, IL4R, SLC16A5, DNAAF9, PCMT1, SRF, POLDIP3, AGAP3, DMAC2, CORO2A, VPS35, NOSIP, MAPK9, BCDIN3D, RSRC2, ANXA2, RAB11B, RPA2, ZNF740, IAH1, DUSP5, BAIAP2L1, IQCE, CCDC43, ARHGEF18, BLOC1S6, TMEM107, SDC1, YEATS2, GATC, SZRD1, MBTPS2, MDH1, PRRC2A, TMEM250, DAP3, FAM168A, PFKP, AMMECR1L, CCT4, GORASP2, COG1, ANP32A, ABHD17B, ZCCHC3, PRPF18, FASTK, AGTPBP1, SMCR8, MTA3
Column: 41598_2017_19010_MOESM7_ESM.xlsx-Coding-Unnamed_10
Caption: for both p-values and q-values into protein coding genes (PCG) (Supplementary Tables 4A and **4B**)  Supplementary table 4B

Genes (583): NCF1, CLIC5, DLX3, EFNA1, GCNA, KRT7, TKFC, EPHX1, SPRYD4, PCDHGB1, HID1, CDHR1, ZFP14, EDNRB, PSMB8, NR1H3, STEAP1B, SOX18, CCDC106, FOLH1, ASGR1, APOBEC3G, QRICH2, LMNTD1, SLC43A1, TRIM31, AKR1B10, UNC13B, TSPAN3, SERPINB4, PIGZ, PNMT, ISLR2, PLAG1, PDE1C, GCM1, NEURL1, PLSCR4, NDNF, TRIM69, DBNDD1, SLC25A20, H2AC25, PRSS16, ZNF48, IDO1, GRIN2A, ACSF2, NAT14, EBI3, PTN, NYAP1, ALPG, MLXIPL, H2AC6, ADAMTS4, DNAJA4, SLCO1B3, WNT11, MESP1, CD14, EEPD1, FAM234B, HLA-DRA, TEX9, GPR160, ABCA2, UBE2L6, CXCL17, NID1, CXXC4, MAPK4, CYB5A, TRIM17, RASGRP1, EDA, DAPK1, CTSL, FGF11, SPTBN5, TRABD2B, HLA-F, TMEM61, DNAJC12, NMI, PLEKHG6, SLAIN1, CHST9, ANKRD29, MNS1, SHFL, SPATA20, CHD2, AIF1L, YBX2, GATAD1, KCNK1, LRRC10B, LRRC23, PRR15, MFAP3L, PHGDH, PAPOLG, CLEC2B, MAP3K1, PRXL2A, CFD, PCDHGA9, SLC5A5, RIPPLY2, MOV10, CTSO, SLC30A2, CXCL14, TCN2, ARRB1, KLHDC9, PTGIS, SAXO4, SEMA6A, RNASET2, SASH1, PDGFRA, B3GNT3, DLX4, IL33R, MGAT3, PDZD7, TMEM140, IFIH1, EFHC2, FA2H, MB, MUC1, NEURL1B, MMP7, BTN3A3, SQOR, MEF2C, CFH, DNAJC27, ANXA9, LRRN4, GBP2, ACTR3C, GCOM1, GDPD2, ARL17B, GIMAP2, CA11, LHX6, CIMAP3, CAPS, CDK18, LYPD2, C1RL, PIK3IP1, ZFAND6, ZNF385C, TGM5, KLRC1, PSMB10, LHX8, AADAT, SYT14, CYSRT1, DPYD, SIRT4, HKDC1, CLDN1, PCDHGA2, C1orf56, CFI, ITLN2, PIK3C2B, TNFSF14, VMP1, ZFPM2, CMPK2, TYRO3, BSPRY, FGR, SCUBE2, TDRD10, IDH1, CD74, COL8A1, PPM1N, AMIGO1, HLA-G, SERPINH1, SLC2A1, EYA4, DENND2D, SELENOP, GPX7, EDN2, TMC5, MMP1, CLDN4, MMP15, MSMO1, SLAMF7, CD70, FUT9, FAM149A, ERAP1, PRSS27, CYRIA, CEACAM19, ITFG1, IL15, VCAM1, JUN, HSD17B3, ZNF503, HSD17B2, TMC6, GABRG1, MSX2, FBXO6, NLRP7, ABCA6, RUNDC3A, STAT4, PROM2, CFB, CLDN3, SLC26A11, RAB17, CHRNB4, ENTPD8, ZNF845, AGA, IFIT1, SCNN1B, INSIG1, CIMAP1B, PROS1, BRSK2, GUCY1B1, SLC50A1, TRIM52, AIFM3, FMR1NB, LDHD, SYT7, HOXC8, CDK20, RASGRF2, RGL3, TMEM63A, BMF, CYP27A1, DOCK8, INPP5D, BMAL1, IFI44L, DTX4, KCNN4, ZNF530, LYG1, ZNF488, PRTN3, IRF1, GATA2, CHST1, IFNGR1, GLS2, VWDE, ACCS, HEXD, ADGRA2, CFLAR, SVOPL, TMEM45B, ELOVL3, CALML3, ARHGDIB, ZKSCAN2, S100A3, APOL2, CLIC3, THEMIS2, PXYLP1, SAMSN1, INHBC, CGNL1, NABP1, FUT2, ZNF616, PCDH1, MR1, PARP9, PLCB2, ADD2, TTC22, QPRT, HBE1, TST, KLK10, NPY1R, ALPK3, S100A4, OTOF, TMEM26, SRMS, ABCA8, SCUBE3, SOHLH2, GLB1, KCNE4, PLAAT2, FOXO4, TSPAN11, DRP2, TRPV6, CD1D, SLC6A12, PLSCR1, SCAPER, ZNF235, NMNAT3, FAM81A, PIWIL4, SUSD3, CREBRF, TMOD1, MYO1F, ZSWIM3, WNK4, MYO1G, STPG1, SPSB1, HSPA1A, LAMB2, GIMAP4, TMEM53, PTK2B, MYLIP, OAS2, TNFSF10, MYOM1, MOB3C, IL21R, CYP1B1, MUC13, MAPRE3, TMEM59, TTC39A, IRF5, DNAJB9, ARPIN-AP3S2, FXYD3, ARHGEF15, IFI44, S100A6, TNFAIP6, RILP, APCDD1, FBP1, GALNT18, TMEM52B, CDH18, ID1, SH2D2A, B3GALT4, TSHZ2, SERPINB3, ARRDC2, CGN, OSBP2, CGREF1, NFE2, RPS6KA6, TNFRSF10C, CTSH, MORN3, CAND2, AIM2, GDAP1, HCAR2, TNS1, ARL9, YPEL2, NCCRP1, HLA-DMB, P4HA2, HLA-DMA, C3AR1, MEFV, GPR78, TMEM198, RSPH1, CALCRL, SOD2, CASP10, LGALS9, ALOX5AP, SLC25A4, C3, GIMAP8, SNX33, ADM2, CREG2, LY6E, IL22RA1, LTF, CES3, DDR2, PTGR1, TLE2, ITGB6, CERS3, TLR5, ZNF385B, CALCOCO1, LRRC4B, PGAP3, ISLR, POSTN, LCN2, ACSS1, PRRG4, ZNF821, IDH2, WNT4, JAM2, IFI30, SIDT1, DDX60, DUOXA2, H2AC8, BTBD3, CCDC33, GHDC, PACSIN1, SLC9A5, ZNF396, VILL, EPSTI1, GRAMD1C, CDH10, NTSR1, APOBEC3F, P2RX4, ZNF483, ZC3HAV1, SLC30A3, ASB4, MYO5C, GBP5, TG, PRDM13, SUSD2, MT1G, DTX3L, ARHGAP4, RHBDL2, C11orf86, MME, CST7, CLK1, CD7, FHOD3, LMX1B, LSP1, PAEP, TM7SF2, ITGA5, LTB, GJB6, KLF8, KLF10, CYP24A1, HSPA1B, CNFN, ACE2, CPT1A, ALDOC, A4GALT, CCPG1, EXOC3L1, MUC16, NBEA, RIGI, GGT7, SACK1E, KLHL24, OSBPL7, NPR1, TENT5C, RNF150, ADRB1, VWA7, TCIM, SNAI1, PDIA2, OLFM2, IGFBP5, CIITA, PDZK1IP1, OAS1, ABI3BP, KLHDC7B, CCDC146, FAM167B, PARP6, CHN2, DMD, SERPING1, GABARAPL1, LBH, P2RX7, LDB3, MAPK13, FAM131C, TIE1, OPRL1, ALPI, ABHD15, SLC2A5, GSTK1, APOC3, SLC17A5, PRSS22, MUC20, MAP3K8, FLT3LG, CCDC152, NT5C3A, IL2RB, ZNF254, CPNE4, CBLB, NKX3-2, SLC2A10, ZNF181, PSCA, FBXO32, C2, ANKRD24, TYMP, TP53I3, RASD1, CCL5, TNFSF15, CTSD, TAP1, SMIM1, DPP7, NFASC, CDRT4, IFITM10, CD244, AQP3, ZCCHC2, LY75, PNRC1, CD36, FGF19, RARRES1, SCG2, EDNRA, TBX6, TMC4, OASL, STX11, TSPAN1, SLC52A1, RP1L1, ERICH5, SMOC2, LGALS3BP, PALM3, NPNT, ZNF234, OAS3, ORAI3, MINDY1, ADGRB1, TMEM62, GFAP
Column: 41598_2017_19010_MOESM7_ESM.xlsx-Coding-Unnamed_12
Caption: for both p-values and q-values into protein coding genes (PCG) (Supplementary Tables 4A and **4B**)  Supplementary table 4B

Paper: PMC5792437 (part 4 of 66)
